Paper: PMC7615785
Source: Rummagene, which extracts columns of genes from supplementary tables. Genes are given as human symbols even where the study used another organism, and not in the table's order.

Column: EMS194379-supplement-Supplementary_Material.pdf-5-Short_name
Genes (19): CCL3 CCL4 CRP CSF3 EGF FABP2 ICAM1 IGFBP3 IL10 IL1RN IL2 IL6 LBP MPO SELL SELP SERPINA1 TPO VEGFA

Column: EMS194379-supplement-Supplementary_Material.pdf-10-log10_level
Genes (24): CCL3 CCL4 CD14 CD163 CRP CXCL8 EGF GCG IFNG IGFBP3 IL10 IL1RN IL2 IL33 IL6 LBP MPO PIGF SELL SELP SERPINA1 TPO VCAM1 VEGFA
